Source: Rummagene, which extracts columns of genes from supplementary tables. Genes are given as human symbols even where the study used another organism, and not in the table's order.

Genes (175): ALDH1L2 SOD1 ACOX2 NDUFA11 HTT LIAS IDH3B PKLR COQ9 OGDH ACSL6 MDH1 TIGAR PPAT PFKFB1 DLAT NDUFA8 ACSBG2 TLR2 IDH3G CS NDUFV1 COX5B GCK DNAJC19 FBXL4 ALDH8A1 CYP4A22 NDUFA9 TNNT1 RPS6KB1 POLG TCF19 NDUFA13 ACADL SCO2 UCP1 NDUFA6 ALDH3A1 NDUFB4 ALDH9A1 PPARGC1A ALDH4A1 PRKCZ ECI2 AK3 ACLY PPARD PPARGC1B CYC1 ADH1C PTEN NDUFS7 ALDH18A1 NDUFAB1 PPARA ACOX3 NDUFB7 CYP4A11 COX10 EIF4EBP1 ACOX1 ADH1B SLC25A20 HADH ALDH3B1 PPARG OXCT1 SDHC PC COX5A PFKP MINPP1 OXCT2 POR NDUFS5 UQCRFS1 NDUFB5 PFKFB2 NDUFA12 PDHB AKR1A1 ACAT1 ADH4 CYCS MDH1B EHHADH SLC25A3 GAPDH ATP4A NDUFA5 NDUFB9 ALDH3B2 NDUFS1 KLK4 PFKFB4 LDHA ACADM COX7B CPT1C GFM2 UCP3 ALDH1B1 CNR1 PFKFB3 AHR GPI PDP1 ALDH1A1 ATP12A ACSL4 ECHS1 SDHB OMA1 KNG1 NDUFB10 SDHA NDUFS8 NDUFA7 TANGO2 NDUFS6 IDH1 HADHB NDUFA10 NDUFB3 NDUFB11 CPT1A ACAA1 ADH1A UCP2 NDUFS2 ACADS GCDH CD200 ACSL1 GAPDHS ATP4B ALDH1A2 AK2 EIF4E PDC ALDH1L1 ECI1 ACSBG1 ALDH2 CPT1B ACO1 ADPGK HMGCL ALDH3A2 MDH2 COX17 ALDH6A1 PDHX DLST DLD PPAN CPT2 COX6C PGM2 NFATC4 NDUFS3 TP53 ALDH5A1 ACAA2 LHPP C1QBP CYP2U1 ACAD9 NDUFA1 PAAF1 HADHA NDUFV2 PFKL ACADSB
Column: 41598_2025_91047_MOESM1_ESM.xlsx-Sheet1-Table_S1_List_of_Mitochondrial_Energy_Metabolism-Related_Genes_MEMRGs

Genes (59): KNG1 SLC25A3 ADPGK ACLY PPAT ATP4B HADH NFATC4 ATP12A NDUFS7 ACSBG2 ACOX3 HTT ECHS1 ALDH1A1 NDUFV2 TP53 TCF19 SDHC PRKCZ NDUFS3 ALDH18A1 LHPP ALDH1L2 HADHA GPI ALDH1B1 NDUFS1 PDHX GAPDH OGDH ALDH2 TANGO2 PFKFB2 SOD1 AKR1A1 CD200 ALDH4A1 EIF4E ALDH1A2 ACAT1 NDUFS6 SLC25A20 ALDH3A1 PPARA GFM2 MDH1 NDUFB11 NDUFA11 ATP4A IDH3G ALDH5A1 C1QBP ALDH6A1 ALDH3B1 NDUFB7 MDH1B CYP2U1 NDUFB5
Column: 41598_2025_91047_MOESM2_ESM.xlsx-Sheet1-Table_S2_List_of_Mitochondrial_Energy_Metabolism-Related_Differentially_Expressed_Genes_MEMRDEGs

Genes (52): ACOX3 SDHC ALDH2 NDUFV2 MDH1 NDUFB7 ACSBG2 NDUFS7 AKR1A1 HADH PPARA HADHA NDUFA11 ALDH1L2 TP53 CD200 LHPP GFM2 NDUFS3 NDUFB5 ALDH3B1 NDUFS6 OGDH SLC25A3 EIF4E PFKFB2 TANGO2 TCF19 GPI ALDH4A1 ADPGK IDH3G ALDH3A1 ALDH1B1 KNG1 MDH1B ACAT1 GAPDH PRKCZ NDUFS1 SOD1 ALDH1A1 SLC25A20 C1QBP ATP4A CYP2U1 PDHX ACLY HTT ALDH18A1 ATP12A NFATC4
Column: 41598_2025_91047_MOESM3_ESM.xlsx-Sheet1-Unnamed_1

Genes (5): ALDH1L2 OGDH ACAT1 HTT SLC25A3
Column: 41598_2025_91047_MOESM4_ESM.xlsx-1-mRNA-RBP_nodes-Table_S4_mRNA-RBP_Interaction_Network_of_Key_Genes

Genes (26): ALYREF U2AF2 UPF1 RNPS1 DDX3X YTHDC1 ELAVL3 RBFOX2 G3BP1 PTBP1 IGF2BP3 SRSF1 SCAF4 LIN28B YTHDF1 TARDBP CSTF2T HNRNPC YBX1 FUS YTHDF2 SCAF8 U2AF1 IGF2BP1 ELAVL1 RBMX
Column: 41598_2025_91047_MOESM4_ESM.xlsx-1-mRNA-RBP_nodes-Unnamed_1

Genes (15): ERG ETS1 FOSL2 GABPA NRF1 CEBPB YY1 USF2 USF1 BHLHE40 MAX FOS MYC CREB1 JUND
Column: 41598_2025_91047_MOESM5_ESM.xlsx-1-mRNA-TF_nodes-Unnamed_1

Paper: PMC11850640
